Source: Rummagene, which extracts columns of genes from supplementary tables. Genes are given as human symbols even where the study used another organism, and not in the table's order.

Genes (10): ACTB, COX4I1, GAPDH, MKI67, NANOG, PDHA1, POU5F1, ROMO1, SOX2, TFAM
Column: 12015_2022_Article_10438.nxml--Gene
Caption: to Ct kit (Applied Biosystems) and DNase I was added in lysis solutions at **1**  List of primers used for quantitative PCR analysisACTBGAPDHNANOGOCT4REX1SOX2MKI67TFAMROMO1PDHA1COX4I1CDKN1(P21)CDKN2A (P16)TP53 (P53)

Paper: PMC9418657
